Paper: PMC5867420
Source: Rummagene, which extracts columns of genes from supplementary tables. Genes are given as human symbols even where the study used another organism, and not in the table's order.

Column: annrheumdis-2017-211649supp002.xls-Supp_Table_1_RAvsOA_in_BM-Gene_Symbol
Genes (119): DDIT4 YWHAZ SCOC PUDP MRPL15 EIF5A BCAT1 ZCCHC24 C3AR1 ACTR2 TMEM230 ENO1 MS4A4A RHOA BLM TRMT6 VNN1 CD36 TNNT1 ZFP36L2 CANX NAMPT LTAP1 HNRNPH1 AKAP10 PGD WDR11 DAPP1 FKBP5 SLC5A3 ARPC4 RUBCNL PKP4 THBD XAF1 KCNJ2 TUBB6 ASPH FPR2 LILRA5 ELMO2 IL1R2 EIF4E3 HOPX ALCAM SRSF7 VAMP3 ANXA1 IFRD1 FGD2 HSPA6 ARF1 FAS WLS TSC22D3 EIF2S3 TPST1 TMTC1 CFLAR ITGA6 IL13RA1 OSM ARPC5 UQCRC2 ALOX15B NR1D2 CHPT1 SLC24A4 FAM117B TMX4 XRN2 GDI2 UGP2 GPR183 AREG RAB1A TMED2 CELF2 SOCS3 ATP6V1A IL10 DNAJC15 PICALM TMPO ARF6 MARCKS WDR1 STOM ZBTB16 CXCL8 ITGA4 RAB8B NBPF10 DUSP1 DNAJC7 FLT3 FYN LYST PPP2R2A TNFAIP6 KLHL8 N4BP2L2 ABHD5 XPO1 SRP72 EMP1 CBR4 ADAM10 ATG16L2 TRAF3IP3 B3GNT2 HBB HNRNPDL CES1 ITGB1 CLU BZW1 EIF1AX PLK2

Column: annrheumdis-2017-211649supp004.xls-571_probes_Bone_Marrow_Blood-Gene_Symbol
Genes (361): METRNL ZCCHC24 SLA TMEM39A SAP30 PADI4 THBD N4BP2L2 CPD VNN1 HNRNPDL RMI1 FPR2 PICALM TMPO ATP2B1 IRAK3 ACTR2 BHLHE40 THUMPD3 TBL1X IFNGR1 TRMT6 DNAJC15 MYADM FKBP5 SMAD1 DPEP2 RHOA FAM89A NQO2 GIMAP1 INSIG1 STX3 CLEC4E IRF2BP2 WDR11 CD44 XAF1 FAS PER2 MECP2 IQGAP1 CCND3 ABHD5 OSM IGF2R LYST TCF7L2 C3AR1 SPEN EIF1AX HOPX SEPTIN11 PLEK ARHGAP29 FOXO1 LGALS2 CHPT1 FPR1 THBS1 PIEZO1 EIF2S3 OLIG1 BAG4 C6orf62 LTAP1 OSBPL11 FNDC3B RUNX3 UQCRC2 XRN2 MFHAS1 LTB4R SCOC GDI2 ICAM4 ST8SIA4 TMTC1 VSTM1 DUSP1 ACTR3 SIK1 TDRD9 GGTA1 WASF2 NAIP KCNJ2 ITGB1 AGFG1 ATP1B1 DDIT4 RGCC NFKBIE ARF1 GNS KBTBD2 GPR183 CLIC4 IRF1 USP9Y VASH1 MACIR HNRNPH1 KLHL8 ARPC5 CAMK1D ST6GALNAC3 ECHDC3 CDK5R1 DAPP1 NFATC2IP CANX EZR AQP9 SAMSN1 THAP5 GAS2L1 SSH1 RIPK2 TNF ALOX15B ETNK1 BLM SEPTIN9 LILRA5 JMJD1C MAPKAPK3 GIMAP7 ROGDI KBTBD7 GPR160 SGMS2 RPS4Y1 OCLN TAF8 CELF2 PCBP2 CSRNP1 PTEN TMX4 RASGEF1B ACSL3 SEL1L3 OLFM1 CLEC4D SH3RF1 TPPP3 PPP2R2A CLU TMED2 IKZF1 LDLR EGR3 CD55 CD83 KDM6A LY6E WSB1 HLA-DPA1 MYC ACSL1 SLITRK4 YWHAZ ATG16L2 ELMO2 RNF149 NLRC4 AKAP10 CDKN1C ATP23 CFD CDKN2B HMGB2 JAK1 FLT3 MOSPD2 CLEC10A GADD45A MTNAP1 ZFP36L1 TSC22D3 RIPOR2 ABCA1 SERPINB1 BCL11A CXCR4 BZW1 GPATCH2L MGAM ZFAND5 GK EIF4E3 ARF6 TRAF3IP3 KRAS SRP72 ADK TCF4 PUDP KLF9 MORF4L2 HLA-DQA1 ARPC4 DSC2 CLEC5A FRAT1 IDH1 F5 MCEMP1 SLC38A2 TUBB6 SOCS3 EIF5A MS4A14 N4BP1 MAP2K6 ATP6V1A RHOC RNF103 CES1 CD163 ERLIN1 ANKRD22 CIITA PGD MBNL1 ALCAM EIF1AY SLC5A3 LHFPL2 HP NRBF2 TNFAIP6 TUBA1C ADM DDX3Y ZBTB16 PAM EGR1 ZFP36L2 MS4A4A IL10 UGP2 RAB1A GAPT IL13RA1 GIMAP6 ITGA4 MARCKSL1 NAMPT JUN COPB2 STOM RABGAP1L MARCKS NR4A2 ICAM2 BCL3 EGR2 ACVR1B POLI TUBA1B CRIP1 CSGALNACT1 SCO2 STS MRPL15 ITGAL ANXA1 PPM1B MTSS1 CBR4 POGK CHST2 CCR2 SULT1A1 ARL4C CSF1R ADAM10 WLS NR1D2 IFRD1 PLK2 BCAT1 ATP6V1C1 ZNF703 PLGLB2 S100P RPS26 TNFSF8 EMP1 TPST1 NRROS NBPF10 GIMAP5 BTG2 PLXNB2 FADD KLHL2 PRMT2IP CD9 ENO1 HIC2 GIMAP8 DACH1 EVL RAB8B NABP1 DNAJC7 CDC42SE2 PDLIM1 ASPH MAFF CRISPLD2 SLC24A4 FAM117B USP38 SRSF7 CCL2 TMEM230 MTMR3 ALOX5AP HIVEP3 MIF SERPINB2 CD36 KDM5D G0S2 FRAT2 ITGA6 WDR1 PXK ZDHHC1 VAMP4 FOSB POU2F2 FGD2 CFLAR TUT7 TNNT1 AZI2 XPO1 CXCL8 IL1R2 PDSS1 NETO2 PKP4 MCTP2 FBXO33 RUBCNL AREG IER5L HSPA6 FYN HBB B3GNT2 VAMP3 RUNX1 KRCC1 DHRS9

Column: annrheumdis-2017-211649supp003.xls-Supp_Table_2_RAvsOA_in_PB-Gene_Symbol
Genes (261): PADI4 FAM117B FADD ITGAL GIMAP8 CLEC4E RHOC SPEN AQP9 RASGEF1B C6orf62 MAFF RUNX3 NFKBIE CAMK1D CPD MGAM AKAP10 SEPTIN9 DPEP2 SULT1A1 SAP30 GGTA1 SERPINB2 ZDHHC1 CXCR4 PLXNB2 ICAM2 POU2F2 GPATCH2L THUMPD3 ACTR3 HIC2 EVL KRAS EMP1 OLIG1 FBXO33 FOXO1 NBPF10 HLA-DQA1 LGALS2 COPB2 MORF4L2 HMGB2 MIF CRIP1 JUN ZFP36L1 MTNAP1 PXK CCND3 TNF CLEC4D EIF1AY IFNGR1 ICAM4 ANKRD22 CD44 DACH1 RPS4Y1 RNF149 PDLIM1 CLEC10A GADD45A MS4A14 ECHDC3 PDSS1 WASF2 FNDC3B SLITRK4 POLI NRBF2 IQGAP1 ST8SIA4 BTG2 OLFM1 PER2 PIEZO1 TMEM39A IRAK3 USP9Y CSRNP1 DSC2 TCF4 FPR2 ETNK1 ACSL3 G0S2 CD83 PPM1B RNF103 MACIR CSGALNACT1 ACSL1 MCEMP1 SSH1 IRF2BP2 STS PLGLB2 GK CSF1R THBS1 WSB1 IGF2R NR4A2 METRNL CD163 JAK1 CDKN2B SLC38A2 F5 KBTBD7 USP38 STX3 GIMAP7 CDC42SE2 LY6E CLEC5A MFHAS1 CLIC4 PUDP EGR1 CRISPLD2 GIMAP5 LTB4R HIVEP3 JMJD1C RPS26 GPR160 RIPOR2 ZFAND5 VNN1 PAM AZI2 IRF1 GIMAP1 MARCKSL1 KLHL2 S100P VAMP4 BCL11A MTSS1 FOSB CIITA ALOX5AP SGMS2 TAF8 TMPO ATP1B1 IL1R2 GAPT KDM6A VSTM1 MTMR3 EIF2S3 BAG4 ZNF703 VASH1 TDRD9 MOSPD2 FKBP5 PRMT2IP BCAT1 SIK1 RABGAP1L SCO2 EGR3 SMAD1 MAP2K6 FRAT1 TUT7 IDH1 KRCC1 CCR2 KLF9 ACVR1B TCF7L2 EZR TUBA1B ARL4C LDLR HP MARCKS MCTP2 SAMSN1 TUBA1C EGR2 RUNX1 MBNL1 BCL3 CD9 NABP1 ABCA1 PICALM ERLIN1 THAP5 ARHGAP29 RMI1 GIMAP6 CDKN1C BHLHE40 TPST1 XRN2 SEL1L3 CCL2 OSBPL11 TBL1X PLEK OCLN POGK RIPK2 DHRS9 CDK5R1 RAB8B SEPTIN11 ATP6V1C1 TPPP3 GAS2L1 FAM89A IKZF1 AGFG1 CD55 FPR1 NLRC4 PCBP2 NAIP NETO2 HLA-DPA1 INSIG1 ADM DDX3Y CHST2 NRROS TNFAIP6 FRAT2 CFD MS4A4A ATP2B1 KDM5D N4BP1 KBTBD2 SLA ADK GNS MAPKAPK3 KCNJ2 NQO2 IER5L SERPINB1 ROGDI ATP23 NFATC2IP EIF4E3 KLHL8 MYADM MYC LHFPL2 SH3RF1 RGCC ST6GALNAC3
